Source: Rummagene, which extracts columns of genes from supplementary tables. Genes are given as human symbols even where the study used another organism, and not in the table's order.

Genes (37): ADGRV1, ALDH7A1, BRD2, CACNA1A, CACNA1H, CACNB4, CASR, CHRNA2, CHRNA4, CHRNB2, CLCN2, CSTB, EFHC1, EPM2A, GABRA1, GABRB3, GABRD, GABRG2, GRIN2A, GRIN2B, KCNMA1, KCNQ2, KCNQ3, KCTD7, MBD5, ME2, NHLRC1, PCDH19, PRICKLE1, PRICKLE2, SCARB2, SCN1A, SCN1B, SCN2A, SCN9A, SLC2A1, TBC1D24
Column: NRI2012-876234.nxml--Gene_Symbol
Caption: important insights came from the discoveries of causative genes of syndromic epilepsy (Table 2) [**7**]  Other inherited errors of metabolism with epilepsyALG1ALG2ALG3ALG6ALG8ALG9ALG12B4GALT1COG1COG7COG8DOLKDPAGT1DPM1DPM3MOGSMGAT2MPDU1MPIPMM2RFT1SLC35A1SLC35C1CLN3CLN5CLN6CLN8CTSDMFSD8PPT1TPP1APTXATPAF2BCS1LC12ORF65C8ORF38CABC1COQ2COQ9COX10COX15DLDGCSHGCSTGLDCHSD17B10LRPPRCNDUFA2NDUFS1NDUFS3NDUFS4NDUFS7NDUFS8NDUFV1PCPDHA1PDSS1PDSS2POLGRARS2SCO2SDHASURF1TACO1TMEM70VDAC1ARSBGALNSGLB1GNPTABGNPTGGNSGUSBHGSNATHYAL1IDSIDUAMCOLN1NAGLUSGSHSUMF1PEX1PEX2PEX3PEX5PEX6PEX7PEX12PEX14PEX26

Genes (88): ALG1, ALG12, ALG2, ALG3, ALG6, ALG8, ALG9, AMT, APTX, ARSB, ATPAF2, B4GALT1, BCS1L, CLN3, CLN5, CLN6, CLN8, COG1, COG7, COG8, COQ2, COQ8A, COQ9, COX10, COX15, CTSD, DLD, DOLK, DPAGT1, DPM1, DPM3, GALNS, GCSH, GLB1, GLDC, GNPTAB, GNPTG, GNS, GUSB, HGSNAT, HSD17B10, HYAL1, IDS, IDUA, LRPPRC, MCOLN1, MFSD8, MGAT2, MOGS, MPDU1, MPI, NAGLU, NDUFA2, NDUFS1, NDUFS3, NDUFS4, NDUFS7, NDUFS8, NDUFV1, PC, PDHA1, PDSS1, PDSS2, PEX1, PEX12, PEX14, PEX2, PEX26, PEX3, PEX5, PEX6, PEX7, PMM2, POLG, PPT1, RARS2, RFT1, SCO2, SDHA, SGSH, SLC35A1, SLC35C1, SUMF1, SURF1, TACO1, TMEM70, TPP1, VDAC1
Column: NRI2012-876234.nxml--Gene_symbol

Paper: PMC3356913
